Gene lists read by software from the paper's tables and supplementary files (Rummagene). Names were converted to human gene symbols, whatever the organism studied; row order is not kept.

Genes (6): CCR7, GZMB, GZMH, HLA-DRB1, IL7R, PCNA
Column: 43588_2023_487_MOESM12_ESM.xlsx-panel_c-Gene_name
Caption: **Source data**  Statistical source data

Genes (152): A2ML1, ABHD8, AFAP1, AFF3, AIF1L, AK1, AKAP9, AMPD3, ARHGAP11A, ARHGEF2, ARL10, ARRDC2, ASAH1, ASPHD2, ATP6V1D, B3GNT3, BAIAP2L2, BUB1B, CACUL1, CANT1, CBX6, CFAP69, CHMP4C, CKB, CLDN7, CNKSR1, CPNE3, CST7, DBNDD2, DDT, DNASE1, DOP1B, EHD1, EIF3K, EPG5, ESPL1, FAM222B, FBXL8, FBXO11, FCHO2, FHIP1A, FTL, GBA1, GFPT1, GOLPH3L, GPR160, GPR75, GSTT2B, HACD2, HAL, HEBP1, HEMK2, IL11, IL22RA1, IL36B, IL36RN, INCENP, ITPKC, JOSD1, KLHDC8A, KLK8, KNOP1, LCE3C, LCMT2, LCP1, LMBRD1, LRRK2, MALL, MAP1S, MAPRE1, MTX1, MUC1, MUC21, MUC22, MYL12A, MYZAP, NAA60, NCCRP1, NIN, NRP2, NRROS, NUP50, OXR1, PACC1, PAQR4, PHC1, PPP1R2, PPP2R5E, PRADC1, PRPSAP1, PYGL, RAET1E, RALA, RELL1, REPS1, RGS17, RGS19, RHNO1, RIC8A, RNF39, RNGTT, RRAS, SACK1D, SDHA, SEC24C, SENP3, SERPINB11, SGTA, SH3TC2, SH3YL1, SHMT1, SLC10A7, SLC35B2, SLU7, SMARCA2, SMURF1, SPINK6, STEAP1, STK10, STOX2, TAF1B, TBCK, TCF19, TCF25, TCOF1, TGM7, TMEM147, TMEM200B, TMEM209, TMPRSS11E, TREH, TRIM62, TRMT10C, TSC22D2, TSPYL4, TYW1, ULBP2, UPK3B, UXS1, VWA1, WBP1L, WFDC12, WNT7A, ZBTB38, ZC3H12C, ZC3H3, ZC3HAV1, ZDHHC20, ZFYVE19, ZNF101, ZNF432, ZNG1B
Column: 43588_2023_487_MOESM8_ESM.xlsx-panel_b-REMADME_The_Figure_6-panel_b_displays_the_number_counts_of_eGenes_at_each_quartile
Caption: **Source data**  Statistical source data

Genes (6): CCR7, CTLA4, PDCD1, SELL, TCF7, TOX
Column: 43588_2023_487_MOESM7_ESM.xlsx-panel_b-Gene_name
Caption: **Source data**  Statistical source data

Paper: PMC10766563
